Paper: PMC12835079
Gene lists read by software from the paper's tables and supplementary files (Rummagene). Names were converted to human gene symbols, whatever the organism studied; row order is not kept.

Column: 41413_2025_495_MOESM17_ESM.xlsx-All-Unnamed_2
Genes (11): ASPN COL14A1 COL1A1 COL1A2 COL3A1 COL5A1 COL6A1 COL6A3 FN1 KRT2 TNXB

Column: 41413_2025_495_MOESM17_ESM.xlsx-OA_Med_vs_CAD_Med-Unnamed_2
Genes (9): COL1A1 COL1A2 COL3A1 COL5A1 COL6A1 COL6A3 FN1 KRT2 TNXB

Column: 41413_2025_495_MOESM17_ESM.xlsx-OA_Med_vs_Lat-Unnamed_2
Genes (9): ASPN COL14A1 COL1A1 COL1A2 COL3A1 COL6A1 COL6A3 FN1 KRT2

Column: 41413_2025_495_MOESM20_ESM.xlsx-All_proteins-Unnamed_3
Genes (509): A1BG A2M ABI3BP ACAA2 ACAN ACAT2 ACLY ACO1 ACP1 ACSL1 ACSS2 ACTA2 ACTB ACTN1 ACTN2 ACY1 ACYP2 ADH1B ADH1C ADH4 ADH5 ADI1 ADIPOQ AFM AGT AGXT AHCY AHNAK AHSG AK1 AKR1B10 AKR1C2 AKR1C3 ALAD ALB ALDH1A1 ALDH1L1 ALDH9A1 ALDOA ALDOB ALDOC AMBP ANG ANK1 ANPEP ANXA1 ANXA2 ANXA5 APCS APEH APMAP APOA1 APOA2 APOA4 APOB APOC1 APOC3 APOD APOE APOH APOL1 APOM ARF3 ARG1 ATIC ATRN AZGP1 B2M B4GALT1 BHMT BLVRA BLVRB BPGM BTD C1QB C1QC C1R C1RL C1S C2 C3 C4A C4B C4BPA C4BPB C5 C6 C7 C8A C8B C8G C9 CA1 CA2 CA3 CAND1 CAPN1 CAPZB CAT CBR1 CCT2 CCT3 CCT4 CCT5 CCT8 CD109 CD14 CD163 CD248 CD44 CD59 CD5L CD93 CDH13 CDH5 CES1 CFB CFD CFH CFHR1 CFHR2 CFHR4 CFI CFL1 CFL2 CFP CHAD CHI3L1 CILP CILP2 CKB CKM CLEC3B CLU CNDP1 CNDP2 COL18A1 COL1A1 COL1A2 COL3A1 COL6A1 COL6A2 COL6A3 COMP CP CPB2 CPN1 CPN2 CRP CRTAC1 CRYAB CST3 CSTB CTSB CTSD CTSG CYCS DAG1 DBH DBI DCD DCN DDT DEFA1 DMTN DPP3 DPYSL2 DSP ECHDC1 ECI1 ECM1 EEF1A1 EFEMP1 EHD2 EIF5A2 ELANE ENO1 ENO3 EPB41 EPB42 F10 F11 F12 F13A1 F13B F2 FABP1 FABP3 FABP4 FABP5 FAH FASN FBLN1 FBN1 FBP1 FBXO7 FCGBP FCN3 FETUB FGA FGB FGFBP2 FGG FHL1 FKBP1A FLNA FMOD FN1 FTH1 FTL G6PD GAPDH GBE1 GC GCLC GCLM GDI2 GET3 GFUS GLO1 GMPR GOT1 GOT2 GPD1 GPI GPLD1 GPX1 GPX3 GPX4 GSN GSR GSTM2 GSTO1 GSTP1 H2AC4 H2BC12 H3C1 H4C1 HAAO HABP2 HAGH HAPLN1 HBA1 HBB HBD HBG1 HGFAC HINT1 HNRNPA2B1 HNRNPC HP HPD HPR HPRT1 HPX HRG HSP90AB1 HSP90B1 HSPA1A HSPA5 HSPA8 HSPB1 HSPG2 HTRA1 ICAM1 IDH1 IGFALS IGFBP1 IGFBP4 IGFBP6 IGFBP7 IGLL5 IL1RAP IQGAP1 ISLR ITIH1 ITIH2 ITIH3 ITIH4 JCHAIN JUP KLKB1 KNG1 KRT1 KRT10 KRT14 KRT16 KRT17 KRT2 KRT5 KRT6A KRT6B KRT78 KRT8 KRT9 LAP3 LBP LCAT LCN2 LCP1 LDB3 LDHA LDHB LGALS1 LGALS3BP LMNA LPA LRG1 LRP1 LTA4H LTF LUM LXN LYVE1 LYZ MB MDH1 ME1 MFGE8 MMP2 MMP3 MPO MPP1 MSN MST1 MT2A MVD MYDGF MYH9 MYL1 MYOC MYOT NME1 NPC2 NPEPPS NSFL1C OGN OLA1 ORM1 ORM2 OTC OXSR1 P4HB PAFAH1B3 PAICS PARK7 PCK1 PCMT1 PCOLCE PDE4DIP PDLIM3 PDLIM5 PDXK PEBP1 PEBP4 PEPD PFN1 PGAM2 PGD PGK1 PGLYRP2 PGM1 PI16 PIGR PITHD1 PKLR PKM PLA2G2A PLCH1 PLG PLIN3 PLIN4 PLTP PLXDC2 PNP PON1 PON3 POSTN PPBP PPIA PRDX1 PRDX2 PRDX5 PRDX6 PRG4 PROCR PROS1 PRPS1 PRSS2 PSMA2 PSMA4 PSMA5 PSMA6 PSMA7 PSMB1 PSMB3 PSMB7 PTGDS PTGR1 PTPA PTPRG PYGB PYGL PYGM PZP QDPR QSOX1 RAB10 RAB7A RAC2 RAD23A RAN RANBP1 RAP1B RBP4 REG1A REG1B REG3A RGN RHOA RNASE1 RNH1 ROBO4 S100A4 S100A6 S100A8 S100A9 SAA1 SAA2 SAA4 SELENBP1 SELENOP SERPINA1 SERPINA10 SERPINA3 SERPINA4 SERPINA5 SERPINA6 SERPINA7 SERPINB1 SERPINB6 SERPINC1 SERPIND1 SERPINF1 SERPINF2 SERPING1 SH3BGRL SH3BGRL3 SHBG SLC2A1 SLC4A1 SNCA SOD1 SOD2 SOD3 SPARCL1 SPP1 SPRYD4 SPTA1 SPTB ST13 STIP1 SVEP1 TAGLN TAGLN2 TALDO1 TANGO2 TCP1 TF TFRC TGFBI THBS1 THBS4 TIMP1 TIMP2 TKT TLN1 TNC TNXB TPI1 TPM3 TTN TTR TUBA1B TUBB TXN TXNDC17 TXNL1 UBB UBE2N UBE2V1 UGP2 USP14 VASN VAT1 VCAM1 VCAN VCL VCP VIM VSIG4 VTN VWF WDR1 XDH YWHAB YWHAE YWHAQ YWHAZ

Column: 41413_2025_495_MOESM20_ESM.xlsx-Significantly_Altered-Unnamed_3
Genes (208): ACLY ACP1 ACTN2 ACY1 ACYP2 ADH1C ADH4 AGXT AHCY AK1 AKR1B10 ALDOB ANG ANK1 APCS APEH APOC3 APOM ARF3 ARG1 ATIC B2M BHMT BLVRA BLVRB BPGM C4A C7 CA1 CA2 CA3 CAND1 CAPN1 CAT CBR1 CCT2 CCT3 CCT4 CCT8 CD163 CD248 CD59 CD93 CFHR4 CFL2 CILP CKM COL18A1 COL1A1 COL1A2 COL6A3 COMP CPN2 CRP CRTAC1 CSTB CTSG CYCS DBI DCN DEFA1 DMTN DPP3 ECI1 EEF1A1 EIF5A2 ELANE EPB41 EPB42 F12 FABP1 FABP3 FASN FBN1 FBP1 FBXO7 FCN3 G6PD GAPDH GCLC GCLM GDI2 GET3 GFUS GLO1 GOT1 GOT2 GPX1 GPX3 GSR H2AC4 H2BC12 H3C1 H4C1 HAAO HBA1 HBB HBD HBG1 HNRNPA2B1 HNRNPC HP HPD HPRT1 HSP90AB1 HSPA1A HSPA5 HSPA8 HTRA1 IGFBP1 IGFBP7 IGLL5 KRT8 LDB3 LDHB LMNA LPA LTF LXN MB MPO MPP1 MT2A MYDGF MYH9 MYL1 MYOC MYOT NME1 NPEPPS OLA1 OTC OXSR1 PAFAH1B3 PDLIM3 PDLIM5 PEBP1 PEBP4 PGD PGK1 PIGR PITHD1 PKM PLA2G2A PNP POSTN PRDX1 PRDX2 PRDX6 PRPS1 PSMA2 PSMA4 PSMA5 PSMA6 PSMA7 PSMB1 PSMB3 PSMB7 PTGR1 PTPA PZP RAB7A RAC2 RAN RANBP1 RAP1B REG1A REG1B REG3A RGN RNH1 S100A4 S100A6 S100A8 S100A9 SAA1 SAA2 SELENBP1 SERPINB1 SHBG SLC2A1 SLC4A1 SNCA SOD2 SOD3 SPP1 SPRYD4 SPTA1 SPTB ST13 STIP1 TAGLN TALDO1 TCP1 TFRC THBS4 TIMP1 TNC TPI1 TTN TXNDC17 TXNL1 USP14 VCP VWF WDR1 YWHAE YWHAQ
